Gene lists read by software from the paper's tables and supplementary files (Rummagene). Names were converted to human gene symbols, whatever the organism studied; row order is not kept.

Genes (8): HTR1E, RPS26, FAU, RPS24, RPS29, RPS25, RPS27, RPS28
Column: mmc1.pdf-2-S23; mmc2.pdf-14-S23

Genes (7): ABCB1, ABCC4, ABCC1, ABCC5, ABCC2, ABCG2, ABCC6
Column: mmc1.pdf-14-ABCG2; mmc2.pdf-26-ABCG2

Genes (8): ABCG2, ABCC2, ABCC4, ABCC1, ABCB1, ABCC6, ABCC3, ABCC5
Column: mmc1.pdf-19-ABCC1; mmc2.pdf-31-ABCC1

Genes (5): ABCC5, ABCC3, ABCG2, ABCB1, ABCC1
Column: mmc1.pdf-21-ABCB1; mmc2.pdf-33-ABCB1

Genes (7): ABCG2, ABCC1, ABCC3, ABCC5, ABCC10, ABCB1, ABCC4
Column: mmc1.pdf-22-ABCG2; mmc2.pdf-34-ABCG2

Paper: PMC11228798
